Paper: PMC12305908
Source: Rummagene, which extracts columns of genes from supplementary tables. Genes are given as human symbols even where the study used another organism, and not in the table's order.

Column: 40364_2025_810_MOESM2_ESM.docx-0-Human_gene
Genes (18): PRDM1, FLT3, CD19, E4F1, NR3C1, MMP9, POLG, RAG1, EZH2, TCF3, CCND1, RUNX2, RAD17, GAPDH, RAG2, CD86, HDAC7, RPL38
